Gene lists read by software from the paper's tables and supplementary files (Rummagene). Names were converted to human gene symbols, whatever the organism studied; row order is not kept.

Genes (7): SCN10A SCN1A SCN2A SCN4A SCN5A SCN8A SCN9A
Column: v1.xml-Table_1-Channel

Paper: PMC12379884
